Paper: PMC5817379
Source: Rummagene, which extracts columns of genes from supplementary tables. Genes are given as human symbols even where the study used another organism, and not in the table's order.

Column: BMRI2018-6821601.nxml--ID3_MetS_related_diseases_EEDs_genes
Caption: found 18 common genes related to both these groups demonstrated in Figure 4 and **Table 2**APOEATF3BMPR2GPX3ID1ID3ID4IGF1MDKMESTMFGE8MMP14MMP3NKX2-5SREBF1ST6GAL1THBS1VEGFA
Genes (18): IGF1, ID1, SREBF1, GPX3, MFGE8, NKX2-5, MEST, ST6GAL1, VEGFA, ID4, MMP3, MMP14, ID3, THBS1, ATF3, BMPR2, APOE, MDK
